Gene lists read by software from the paper's tables and supplementary files (Rummagene). Names were converted to human gene symbols, whatever the organism studied; row order is not kept.

Genes (14): CD27, CD38, CD40LG, CD69, CD70, FOXP3, GATA3, IL10, IL17A, IL2, IL4, IL6, TBX21, TNFRSF9
Column: fimmu-14-1249581.nxml--CD4_T_Cell
Caption: CD4 T cells, CD8 T cells, B cells and innate cells are listed in **Table 6**  CyTOF markers used in FlowSOM clusteringCD16CD56CD33IL-2CD137CD154CD14IL-6IFNγT-betIL-8HLA-DRCD69CD206CD70CD27IL-4TNFαIL-1βCD11cIL-17TGFβIL-10

Genes (14): CD27, CD38, CD40LG, CD69, CD70, GATA3, IL10, IL17A, IL2, IL4, IL6, NCAM1, TBX21, TNFRSF9
Column: fimmu-14-1249581.nxml--CD8_T_Cell

Genes (11): CD27, CD40LG, CD69, CD70, IL10, IL17A, IL2, IL4, IL6, TBX21, TNFRSF9
Column: fimmu-14-1249581.nxml--B_Cell

Genes (15): CD14, CD27, CD33, CD40LG, CD69, CD70, IL10, IL17A, IL2, IL4, IL6, MRC1, NCAM1, TBX21, TNFRSF9
Column: fimmu-14-1249581.nxml--Innate_Cell

Paper: PMC10598782
